Paper: PMC13789488
Source: Rummagene, which extracts columns of genes from supplementary tables. Genes are given as human symbols even where the study used another organism, and not in the table's order.

Column: v1.xml-Table_1-Primer
Genes (5): BGLAP GAPDH IBSP SOST SPP1
